Paper: PMC8791230
Gene lists read by software from the paper's tables and supplementary files (Rummagene). Names were converted to human gene symbols, whatever the organism studied; row order is not kept.

Column: Table_3.XLSX-edges-node1
Caption: Associations between the pyroptosis-related genes and lncRNAs were also investigated by co-expression analyses (**Supplementary Table 3**)  Click here for additional data file
Genes (6): CASP9, GSDMA, NLRP1, NOD1, PJVK, PLCG1

Column: Table_1.XLSX-Sheet1-Genes
Caption: A total of 33 pyroptosis-related genes were obtained from reports of Ye (**Supplementary Table 1**)  Click here for additional data file
Genes (33): AIM2, CASP1, CASP3, CASP4, CASP5, CASP6, CASP8, CASP9, ELANE, GPX4, GSDMA, GSDMB, GSDMC, GSDMD, GSDME, IL18, IL1B, IL6, NLRC4, NLRP1, NLRP2, NLRP3, NLRP6, NLRP7, NOD1, NOD2, PJVK, PLCG1, PRKACA, PYCARD, SCAF11, TIRAP, TNF
